Paper: PMC11519378
Source: Rummagene, which extracts columns of genes from supplementary tables. Genes are given as human symbols even where the study used another organism, and not in the table's order.

Column: 41598_2024_Article_76868.nxml-Table_2-Gene_name
Genes (7): CDKN1A, CXCL8, GAPDH, ICAM1, IL1A, IL6, MYLK

Column: 41598_2024_76868_MOESM1_ESM.xlsx-NormLinear-Gene_Name; 41598_2024_76868_MOESM1_ESM.xlsx-NormLog2-Gene_Name; 41598_2024_76868_MOESM1_ESM.xlsx-NormLog2_MedianCentered-Gene_Name
Genes (218): ACACA, ACTB, ACVRL1, ADAR, AKT1S1, ANXA1, ANXA7, AR, ARAF, ARID1A, ATM, ATP5PD, ATR, AXL, BAD, BAK1, BAP1, BAX, BBC3, BCL2, BCL2A1, BCL2L1, BCL2L11, BECN1, BID, BIRC2, BRAF, BRD4, CASP3, CASP7, CASP8, CASP9, CAV1, CCNB1, CCND1, CCNE1, CD274, CD44, CDH1, CDH2, CDH3, CDK1, CDKN1A, CDKN1B, CDKN2A, CHEK1, CHEK2, CLDN7, COG3, COL6A1, COPS5, COX4I1, CTNNB1, CXCR4, DIABLO, DIRAS3, DPP4, DUSP4, DVL3, E2F1, EEF2, EEF2K, EGFR, EIF4E, EIF4EBP1, EIF4G1, ELK1, ERBB2, ERBB3, ERCC1, ERCC4, ERCC5, ERRFI1, ESR1, ETS1, FASN, FN1, FOSL1, FOXM1, FOXO3, G6PD, GAB2, GAPDH, GATA3, GLS, GLUD1, GSK3B, GYS1, H2AX, HIF1A, HK2, HSBP1, HSPA1A, IGF1R, IGFBP2, IGFBP5, INPP4B, INSR, IRF1, IRS1, ITGA2, ITGB1, JAK2, JUN, KAT2A, KDR, KIT, KRT19, LCK, LDHA, MAP2K1, MAP2K2, MAPK14, MAPK8, MAPK9, MAPT, MCL1, MDM2, MET, MIF, MMP2, MSH2, MSH6, MT-CO2, MTOR, MYC, MYH11, MYH9, NAPSA, NDRG1, NDUFB4, NF2, NKX2-1, NOTCH1, NOTCH3, NR2F2, NRAS, NRG1, PARK7, PARP1, PCNA, PDCD4, PDGFRB, PDPK1, PEA15, PECAM1, PGR, PIK3CB, PIK3R1, PLCG2, PLK1, PMS2, PPIF, PREX1, PRKAA1, PRKCD, PTEN, PTGS2, PTK2, PTPN11, PXN, PYGB, PYGM, RAB25, RAD50, RAD51, RAF1, RB1, RBM15, RELA, RHEB, RICTOR, ROCK1, RPA2, RPS6, RPS6KB1, RPTOR, SCD, SDHA, SDHB, SERPINE1, SHC1, SMAD1, SMAD3, SMAD4, SNAI1, SOD2, SRC, SRSF1, STAT3, STAT5A, STMN1, SYK, TFAM, TFRC, TGM2, TP53, TP53BP1, TSC1, TSC2, TUBA1A, TWIST2, TYRO3, UBAC1, UGT1A1, UQCRC2, VDAC1, VIM, WWTR1, XBP1, XIAP, XPA, XRCC1, YAP1, YBX1, YWHAB, YWHAE, YWHAZ
